Paper: PMC7019135
Gene lists read by software from the paper's tables and supplementary files (Rummagene). Names were converted to human gene symbols, whatever the organism studied; row order is not kept.

Column: ijbsv16p0859.nxml--Family
Caption: compared with the average height of healthy Chinese adolescents at the same age (Table **1**)  Clinical data and mutations identified in COL2A1 from patients with COL21A-related dysplasiasF1F2F3F4F5F6F7F8F9F10
Genes (8): F8, F2, F5, F3, ATP5PF, F9, F7, F10
